Gene lists read by software from the paper's tables and supplementary files (Rummagene). Names were converted to human gene symbols, whatever the organism studied; row order is not kept.

Genes (7): UHMK1, PNISR, ACSL4, TMEM33, EPAS1, SFXN1, PI15
Column: v1.xml-Table_1-Gene

Genes (58): UBE2G1, MSMO1, BBX, EPAS1, ATF2, MAP2K4, RCOR1, ACAP2, DICER1, SRPK2, UBE2D1, SYNCRIP, PIKFYVE, EIF1AD, CPEB3, UHMK1, PALM2AKAP2, LMAN1, ZNF207, HNRNPU, SMG1, EDEM3, NIN, SNRNP27, TWSG1, PTPN20, PTBP3, HYCC2, CDK17, RTN1, SELENOI, ARFGEF2, RGS1, ZFYVE16, PTPRJ, SEPTIN10, SFXN1, ZNF24, ATXN1, CORO1C, SUDS3, DDX17, PHC3, SERBP1, ACSL4, FAM171B, PGM2L1, PLPP3, SLC4A7, PI15, PNISR, SLK, PON2, NDFIP2, TMEM33, RAB11A, LPP, PDS5B
Column: ibj-30-4-241-s001.pdf-0-Gene; ibj-30-4-241-s001.pdf-0-Gene_ID

Paper: PMC13648290
